Paper: PMC11116390
Source: Rummagene, which extracts columns of genes from supplementary tables. Genes are given as human symbols even where the study used another organism, and not in the table's order.

Column: 41598_2024_62577_MOESM4_ESM.docx-0-Markers
Genes (46): BCL6 CCL2 CCR7 CCR8 CD163 CD19 CD2 CD3D CD3E CD68 CD79A CD86 CD8A CD8B CSF1R FOXP3 GATA3 GZMB HLA-DPA1 HLA-DPB1 HLA-DQB1 HLA-DRA IFNG IL10 IL13 IL17A IL21 IRF5 KIR2DL1 KIR2DL3 KIR2DL4 KIR2DS4 KIR3DL1 KIR3DL2 KIR3DL3 LAG3 MS4A4A STAT1 STAT3 STAT4 STAT5A STAT5B STAT6 TGFB1 TNF VSIG4
